Source: Rummagene, which extracts columns of genes from supplementary tables. Genes are given as human symbols even where the study used another organism, and not in the table's order.

Genes (360): SCP2, NAIP, ITIH4, VPS13A, CYB561, IFIH1, SLC4A2, TYW3, MYBPC1, ZNF568, GPRC5C, MDH2, CDC50A, G3BP1, ACAA1, ATP2B4, ELP3, UGDH, ZNFX1, ST7, PSME2, ZMYM2, ABCC5, RELB, MASTL, CNPY2, RPS20, ODF2, STT3A, RPS7, MACF1, ZNF92, AFDN, CTSD, PAQR4, CCNB1, ARHGEF28, DVL3, RPS27A, TBL3, DNMT3A, CAMK2B, FAM110A, STK26, ZNF667, SLC52A2, CLDND1, TEDC1, RALYL, CTNNB1, ZNG1E, AKAP13, POLL, AVL9, CEP63, LOC102723553, BRD8, PARP10, ZMYND11, PIGG, RPS5, ZNF780A, SIPA1, MAGEA4, ZNF227, ANAPC7, CD9, CTNND1, FAM86B1, LRRC8A, PDE10A, SPOP, KCNJ3, PPFIBP1, STAG2, PHGDH, MPDZ, MCM4, LRATD1, VAPB, HMOX2, ZNF248, TBC1D15, POLI, MANBAL, EFR3B, TBC1D24, SIPA1L2, PCLO, GULP1, STXBP4, KHDC1, DCPH1, MAPRE2, SRRT, ZNF569, GJB2, IFNGR2, DIABLO, CAMSAP2, PTPRJ, FRYL, PFDN1, TSPAN3, FAM50B, ZNF331, ZNF611, MPPE1, HEPH, TSPAN14, NEDD1, RPS24, MFN2, NIN, XIAP, HEBP1, AOPEP, CORO7-PAM16, DBNDD2, AP2B1, CDC25B, CAMKK1, ITCH, ZHX3, POLN, SMARCAL1, NFKBIA, CAMKK2, CDKN2C, ATP1A1, ZNF827, RNPS1, MIPOL1, RHOC, ARHGAP12, SNRPD2, RAVER1, INO80, PHACTR4, RNF34, CECR2, PUM1, CENPE, TBCK, RTN3, ADGRB2, HDAC8, CDIPT, TMEM25, PAM, TAF5L, FAM219A, RTF2, SMUG1, ARFRP1, SORBS1, WDR31, LPP, PROS1, LIME1, ZBTB18, CD151, ROBO1, BRF1, SEPHS1, CHURC1, AP5Z1, RPS3A, TRIM28, ATP6V1E1, MAN2C1, C18orf54, MLH1, BSCL2, ARL8B, ZCCHC7, SP100, WDR6, MED25, TUFT1, MAPKAP1, SYBU, PABPC1L, DIAPH1, TCOF1, TWF1, SLC60A1, SRGAP1, CCT2, RNF8, SUPT20H, ZNF84, USP14, AGK, FKBP5, CLASP1, ZNF691, FAM187A, GOLM1, ACAA2, REV3L, LPIN1, ZNF275, SHMT2, TVP23B, PLEKHB2, CTNNA1, COPB2, PSEN1, SEC11C, ZNF107, SPATA20, PDLIM2, EPHB2, ZNF281, DDX39B, RAN, AMZ2, RFX3, IGSF3, ALDOA, SENP7, CEP128, OSBPL2, LAMA3, ATAT1, SLC37A3, UBAP2L, CERT1, ASB8, CLDN4, CPT1C, PNPLA6, MPP2, GALK2, TRRAP, SKIL, EPB41, ARPC1B, CDK11B, PSME3IP1, RAD23B, NCOA6, CAPNS1, LARP4, TAFA4, AOC1, INTS14, EPB41L2, ACTR6, PPP1R21, APBB3, RPLP0, SPHK2, PCBD2, PSMC4, SLC9A7, CAP2, DIAPH2, ADAM22, OSBP2, CNOT6, TCEAL1, STXBP5L, XPO1, PTP4A3, MAP4, KIRREL1, PALS2, NASP, ARPIN, SLITRK3, TXN2, GON4L, ATF6B, EMSY, POP1, EIF3E, CNTROB, RCL1, NOP2, PTPA, TNRC6A, UVSSA, TFDP2, ERLEC1, MBOAT7, NAV3, TMEM100, BANK1, MOB4, ATAD3A, TMEM125, ALDH5A1, DOCK7, MED23, RANGAP1, PPA2, CLIP1, RPS6KA3, FGFR2, PITHD1, TK2, ICAM3, SCARB2, XPNPEP1, CRLS1, DUSP16, AP1M1, ASAH1, CHTOP, RCAN3, KCNMA1, EEF1D, EIF5, CDK5RAP3, COL26A1, EIF4E3, BTBD8, ZKSCAN1, PLEKHB1, ASXL1, PRDM2, RFX5, DCAF1, CLPTM1L, ABCA2, POLR3E, SUMF1, NPIPB9, PRKAR1A, KHSRP, HHAT, DNAJC21, RPTOR, PDP1, FRMD3, PCK2, DLG4, ZNF684, TFAP2A, CADPS2, ASL, PLCB1, L3MBTL3, STAT1, ZNF28, SRP72, CCDC88A, ACACA, NDUFB8, SIN3A, SLITRK6, ANKRD13B, SLC11A2, IFITM2, CYP2E1, SSR4, TSC1, NCEH1
Column: CAS-114-4252-s004.xlsx-Supplementary_table_4-Unnamed_1
Caption: pathway was markedly activated in LNCaP‐AI compared to LNCaP (Figure 6E; Tables S3 and **S4**)  Table S4  Click here for additional data file

Genes (358): CAMSAP2, SLC37A3, OSBPL2, CTNNA1, VAPB, PTPA, TBL3, ACAA2, ROBO1, NAIP, EIF4E3, ALDH5A1, ZNF248, NCEH1, CHURC1, SUMF1, RPS6KA3, CNPY2, HDAC8, TK2, CNTROB, RTF2, CLPTM1L, SRGAP1, MPP2, ARHGEF28, ASXL1, CEP63, ASB8, ZNF107, NIN, ERLEC1, AFDN, PITHD1, CAMKK2, MPPE1, FKBP5, AOPEP, SLC52A2, IGSF3, IFIH1, ZMYM2, PAM, RNF34, MIPOL1, RPS7, COPB2, RTN3, ANAPC7, TVP23B, CAMKK1, CRLS1, ZNFX1, AVL9, SMARCAL1, CYP2E1, ZNF275, CPT1C, EMSY, MCM4, GALK2, XPO1, RPLP0, MDH2, TAFA4, XIAP, AP2B1, LPIN1, BRD8, SRRT, ATP6V1E1, TEDC1, TUFT1, SIPA1L2, DCPH1, TMEM25, GULP1, ACACA, BSCL2, PTP4A3, GJB2, PPA2, FAM50B, EFR3B, RPS5, EPHB2, SKIL, TMEM100, MBOAT7, CTSD, RFX5, STAG2, CTNNB1, ODF2, REV3L, ATP2B4, RCAN3, ZHX3, CAMK2B, ZNF667, TAF5L, ITIH4, ALDOA, COL26A1, PIGG, ELP3, NEDD1, CLDND1, PAQR4, SEPHS1, HEBP1, RALYL, CDKN2C, PSME2, STK26, MASTL, MLH1, SCARB2, IFITM2, SNRPD2, EIF5, LRATD1, DIABLO, CDC50A, RPS27A, TBC1D15, SUPT20H, MAPRE2, OSBP2, ADGRB2, ZCCHC7, POLL, RPS3A, MED25, STXBP4, MFN2, CLASP1, CTNND1, TSC1, ZNF691, ZNF780A, PPP1R21, ARFRP1, DUSP16, FAM187A, SP100, PLCB1, RNF8, RNPS1, PARP10, ZNF92, LRRC8A, ZKSCAN1, INO80, UBAP2L, RPS20, PCLO, AGK, STAT1, TBCK, MAGEA4, CLDN4, GOLM1, SENP7, DDX39B, WDR31, ASL, POP1, DNAJC21, PRKAR1A, ARPIN, MOB4, SLC60A1, RAN, STT3A, RFX3, GON4L, PUM1, PDP1, CDC25B, CADPS2, HEPH, AP1M1, POLN, BRF1, APBB3, SEC11C, FAM86B1, L3MBTL3, ARL8B, UVSSA, ZBTB18, ATP1A1, TBC1D24, MPDZ, SCP2, ZNG1E, NDUFB8, LARP4, PLEKHB1, AMZ2, SPOP, LAMA3, PDE10A, FRYL, CERT1, SYBU, MANBAL, PRDM2, CDIPT, CD151, PABPC1L, ZNF84, SMUG1, SLITRK3, PHACTR4, EPB41, TXN2, ATAT1, GPRC5C, CEP128, DLG4, KIRREL1, CAPNS1, CAP2, DCAF1, SLC4A2, KCNMA1, ATAD3A, USP14, CORO7-PAM16, POLI, SHMT2, CNOT6, BTBD8, CD9, SSR4, UGDH, EEF1D, ACTR6, IFNGR2, ITCH, CLIP1, SORBS1, SIN3A, ABCC5, LIME1, DBNDD2, ABCA2, CCDC88A, XPNPEP1, ZNF569, NAV3, NFKBIA, CCT2, FAM219A, TRIM28, DOCK7, MACF1, ACAA1, PCK2, PLEKHB2, TFAP2A, POLR3E, EPB41L2, ZMYND11, CENPE, NPIPB9, RHOC, AOC1, CHTOP, G3BP1, AP5Z1, BANK1, TCEAL1, PNPLA6, FGFR2, KHDC1, DNMT3A, ZNF684, PSEN1, VPS13A, ZNF611, MYBPC1, ARHGAP12, MAP4, CECR2, RAVER1, SPHK2, PROS1, MED23, ARPC1B, TSPAN14, ZNF227, PDLIM2, PFDN1, C18orf54, TRRAP, TNRC6A, RELB, HMOX2, SIPA1, ICAM3, ASAH1, TYW3, AKAP13, NOP2, RCL1, TMEM125, PSMC4, SLC11A2, TWF1, PPFIBP1, RAD23B, TFDP2, SLC9A7, DIAPH1, ADAM22, ZNF281, KHSRP, CCNB1, ST7, MAPKAP1, PSME3IP1, KCNJ3, SLITRK6, FAM110A, TCOF1, NCOA6, STXBP5L, RANGAP1, RPS24, CDK5RAP3, INTS14, ZNF331, LPP, WDR6, SRP72, ATF6B, PHGDH, ZNF28, SPATA20, CDK11B, ZNF827, DVL3, EIF3E, RPTOR, ZNF568, PTPRJ, CYB561, NASP, DIAPH2, HHAT, FRMD3, TSPAN3, PCBD2, ANKRD13B, MAN2C1
Column: CAS-114-4252-s004.xlsx-Supplementary_table_4-Unnamed_2
Caption: pathway was markedly activated in LNCaP‐AI compared to LNCaP (Figure 6E; Tables S3 and **S4**)  Table S4  Click here for additional data file

Paper: PMC10637070
